Paper: PMC8462065
Source: Rummagene, which extracts columns of genes from supplementary tables. Genes are given as human symbols even where the study used another organism, and not in the table's order.

Column: nihms-1731510.nxml--Ortholog
Caption: Notably, 93 genes are involved with redox metabolism were down-regulated in this data set (**Extended data tabl 1**)  Summary table of redox metabolism genes down-regulated in InR-DN expressing oocytesATP6V1AATP5MESLC4A1ACADSGBE1CASD1CBR3AUHHADHAHADHBECHS1ACAA2ACOX1ACSF2ACSBG1TPi1GCLCCHAC1GSTT1GSTT2GSTT2BAGLPYGMPHKBGYG1GCKPGAM1HIF1alphaMRI1PNLIPTsc1Got1GC2SLC25A12HAGHMCUNDUFA3COQ8BATP5PDNDUFB3MRPL44CHCHD2NADSYN1MDH1MDH2NADKISOC1GLUD1IDH1SCCPDHCYP4V2DHODHALDH3B1GFERAKR1B10IFI30AKR7A2P4HA3AKR1B1COQ6SUOXPAOXFRRS1noneCRYL1CYP3A4DNAH7GAPDHPRDX2MGST1PPOXPRDX3PXDNSod2SPRTXNRD2ETFDHSOCS7PDK3TSPOSQORFHACO1OGDHPNPLA2UGT8
Genes (80): IDH1 MDH2 MCU PNLIP ISOC1 ATP5ME GYG1 TSPO PAOX DNAH7 OGDH HAGH GCK SPR CASD1 UGT8 MRI1 PPOX NDUFA3 ACAA2 SQOR DHODH FRRS1 PHKB HADHB PXDN CRYL1 NDUFB3 CBR3 CHCHD2 AKR1B1 ACOX1 ATP5PD GLUD1 AGL GSTT2B FH SUOX CYP4V2 ETFDH PGAM1 MRPL44 AUH SLC25A12 AKR7A2 ACO1 PYGM MGST1 PDK3 SCCPDH COQ6 CYP3A4 ACSBG1 PRDX2 GFER NADK SLC4A1 ECHS1 COQ8B ACADS PNPLA2 SOCS7 ACSF2 GSTT2 NADSYN1 PRDX3 GAPDH SLC25A18 GCLC ATP6V1A GSTT1 P4HA3 GBE1 CHAC1 TXNRD2 ALDH3B1 IFI30 AKR1B10 MDH1 HADHA
